Paper: PMC7823564
Gene lists read by software from the paper's tables and supplementary files (Rummagene). Names were converted to human gene symbols, whatever the organism studied; row order is not kept.

Column: biomolecules-11-00015.nxml--NF-κB_Regulators
Caption: range of other upstream regulators that can modulate its diverse impact on cancer progression (**Table 1**)  Examples of commonly phosphorylated NF-κB regulatorsPRMT5YBX1CBPSMRTMSK1TAX1BP1eIF2αRb
Genes (5): NCOR2 PRMT5 RPS6KA5 TAX1BP1 YBX1
